Paper: PMC5103457
Source: Rummagene, which extracts columns of genes from supplementary tables. Genes are given as human symbols even where the study used another organism, and not in the table's order.

Column: 13072_2016_101_MOESM8_ESM.xlsx-Sheet1-Unnamed_1
Genes (700): ABCG2 ABI2 ACHE ACVR1C ACY1 ADAMTS18 ADAMTS9 ADARB1 AFAP1L2 AGTR1 AHCYL1 AHNAK AHR AIF1 AIMP1 AIMP2 AIP AJAP1 AKR1B1 ALDH1A2 ALOX15 ALPL AMER1 AMH ANAPC1 ANGPTL4 ANP32A ANXA1 ANXA7 APAF1 APC ARB2A ARF1 ARG1 ARHGEF12 ARID1A ARID2 ARL6IP5 ARMC10 ARMC5 ATM ATMIN ATR AXIN1 AXIN2 BANP BAP1 BARD1 BATF2 BAX BCL10 BCL2L11 BCL6B BCR BECN1 BEX2 BHLHE41 BIN1 BLCAP BLM BMAL1 BMP10 BMP2 BMP4 BRF1 BRINP1 BRMS1 BTG2 BTG3 BTK CABLES1 CADM1 CADM2 CADM3 CADM4 CAPG CASP2 CASP8 CAT CAV1 CBFA2T3 CBL CBX5 CCAR1 CCAR2 CCN2 CCN6 CCNC CCNDBP1 CD44 CDC73 CDCP1 CDH1 CDH13 CDH17 CDK2 CDK2AP1 CDK6 CDKN1A CDKN1B CDKN2A CDKN2B CDKN2C CDO1 CFTR CHD1 CHD5 CHEK2 CHST10 CHUK CIC CIZ1 CLDN1 CLDN23 CMTM3 CMTM5 CNDP2 CNN1 CNOT3 CNTNAP2 CPNE7 CREBBP CREM CSMD1 CSNK1A1 CSRNP1 CST6 CTCF CTDSPL CTNNA2 CTNNBIP1 CTNND1 CUL1 CUL2 CUL5 CUX1 CXCL12 CXCR2 CXXC5 CYB561D2 CYB5A CYB5R2 CYGB CYLD DAB2 DAB2IP DAPK1 DAPK2 DAPK3 DCC DCDC2 DCLRE1A DCN DDB2 DDR2 DDX3X DENND2B DEUP1 DICER1 DIDO1 DIRAS1 DKK1 DLC1 DLEC1 DLG1 DMD DNAI7 DNAJA3 DNAJB1 DNAJC11 DNMT1 DNMT3A DNMT3B DOK1 DOK2 DOK3 DPH1 DPP4 DSC3 DSP DUSP1 DUSP22 DUSP26 DUSP5 DUSP6 DUSP9 E2F2 E2F3 EAF1 EAF2 EBF3 ECRG4 ECT2 EDNRB EED EEF1A1 EEF1E1 EFNA5 EGLN1 EGLN3 EGR1 EGR2 EI24 ELOA EMP2 EPAS1 EPB41 EPB41L3 EPHA1 EPHA3 EPHB2 EPHB3 EPHB4 EPHB6 ERBB4 ERF ERRFI1 ESR2 ESRP1 ESRRB ETS2 EXT2 EXTL1 EXTL2 EXTL3 EYA4 EZH1 FADD FANCG FAT1 FAT4 FBP1 FBXO25 FBXO31 FBXO32 FBXW7 FH FHL1 FLCN FLNA FLT3 FOXA1 FOXA2 FOXO1 FOXO3 FOXO4 FOXP1 FRS3 FXN GADD45B GADD45G GANAB GATA5 GBP1 GJA1 GJB2 GLI1 GLS2 GNMT GORAB GPC3 GPC5 GPX3 GRIN2A GSDME GSK3B GSN GUCY2C H2AX HACE1 HCAR2 HDAC1 HDAC3 HECA HEPACAM HIF1A HIPK2 HIRA HIVEP1 HIVEP3 HLTF HNF4A HOMER2 HPGD HSP90B1 HSPB7 HSPD1 HTATIP2 HTRA2 IDH1 IER3 IGF1 IGF2R IGFALS IGFBP5 IKZF1 IKZF2 IKZF3 IL17RD ILK ING1 ING2 ING3 ING4 INPP4B INTS6 IRF1 IRF3 IRF4 IRF5 IRF8 ITGA5 ITGA7 ITGB1 ITGB3 JDP2 KAT5 KDM3A KDM3B KDM5A KDM6A KDM8 KIF1B KIF7 KL KLF4 KLF5 KLF6 KLK10 KLK6 KRIT1 KRT19 LATS1 LHX6 LIFR LIMA1 LIN9 LITAF LLGL1 LMNTD1 LRIG1 LRIG3 LRP1B LRRC3B LRRC4 LSAMP LTF LXN LZTS1 MAD1L1 MADD MAL MAP2K4 MAP3K4 MAP3K8 MAP4K1 MAPK10 MAPK9 MAT2A MAX MBD4 MCC MEN1 MFSD2A MIA MIA2 MINDY3 MLH1 MLH3 MME MOB1B MSH2 MST1R MT1G MTAP MTUS1 MUS81 MXI1 MYBBP1A MYH9 MYO18B MYO1A MZB1 NAPEPLD NBN NDRG1 NDRG2 NDRG4 NDST4 NEDD4 NEDD4L NFATC2 NGFR NHERF1 NINJ1 NNAT NOTCH1 NOTCH2 NOTCH3 NPAS2 NPM1 NPRL2 NR0B2 NR1I2 NR2C2 NR4A1 NRBP1 NRCAM NRSN2 NSD3 NTRK3 NUMB NUP98 ONECUT1 OPCML OSGIN1 PAFAH1B1 PAIP2 PALB2 PANX2 PARK7 PAWR PAX5 PBRM1 PCDH10 PCDH17 PCDH8 PCDH9 PCGF2 PDCD4 PDCD5 PDLIM4 PDS5B PDSS2 PEA15 PEBP1 PFN1 PGRMC2 PHACTR4 PHB1 PHC3 PHF6 PHLPP1 PHLPP2 PIN1 PIWIL2 PKD1 PKNOX1 PLA2G2A PLA2G7 PLA2R1 PLAAT3 PLAGL1 PLCB3 PLCD1 PLCE1 PLD1 PLK1 PLK2 PLXNC1 PML PNN POU2F3 PPARA PPARG PPM1A PPP1CA PPP2CB PPP2R2C PPP2R5C PPP3CC PRDM1 PRDM2 PRDM4 PRICKLE1 PRKAA1 PRKAA2 PRKAR1A PRKCB PRKCD PRKCE PRODH PROX1 PTCH1 PTCH2 PTPN1 PTPN11 PTPN12 PTPRC PTPRD PTPRJ PTPRK PTPRT RAB25 RAB7A RACK1 RAD23B RANBP9 RARB RASAL1 RASL10A RASL11A RASSF1 RASSF2 RASSF3 RASSF8 RB1 RBBP7 RBBP8 RBL1 RBL2 RBM4 RBM5 RBM6 RBMS3 RBMX RBP1 RCHY1 RECK RHOA RHOBTB2 RIGI RINT1 RITA1 RNASEL RNASET2 RND3 RNF111 RNF144A RNF180 RNH1 ROBO1 ROR2 RPA1 RPL10 RPL11 RPL5 RPRM RPS6KA2 RTN4 RUNX3 S100A11 SAA1 SAFB2 SALL2 SALL4 SCRIB SCUBE2 SCYL1 SDHA SDHB SDHD SEC14L2 SELENBP1 SEMA3B SERPINB5 SERPINI2 SETD2 SFN SFRP2 SFRP4 SGMS1 SH2B3 SH3GLB1 SHISA3 SHPRH SHQ1 SIAH1 SIK1 SIRT1 SIRT2 SIRT3 SIRT4 SIRT6 SKP2 SLC39A1 SLC39A4 SLIT2 SLX4 SMAD2 SMAD4 SMARCA2 SMARCA4 SMARCB1 SMARCC1 SMCHD1 SMYD4 SOCS1 SOCS3 SOD2 SOX15 SPARC SPARCL1 SPOP SPRY2 SPRY4 SPTBN1 SRGAP3 SRPX ST13 ST7 STARD13 STAT1 STAT3 STK10 STK11 STRADA STUB1 SUFU SUZ12 SYK SYNM SYNPO2 TAGLN TANK TBL2 TCF3 TCF4 TCF7L2 TCHP TET2 TFAP2A TGFB1 TGFBI TGFBR2 TGFBR3 TGM3 THBD THRA THRB THSD1 TIPE2 TMEFF1 TMPRSS6 TNFAIP3 TOM1L2 TOPORS TP53 TP53BP1 TP53BP2 TP53INP1 TP63 TP73 TREX2 TRIM13 TRIM3 TRIM32 TRIM35 TRIT1 TSC1 TSC2 TSC22D1 TSG101 TSPAN13 TSSC4 TTC4 TUSC2 TWIST2 TXNIP UBE4B UBIAD1 UCHL1 UFL1 UHRF2 UIMC1 UNC5A UNC5B UNC5D USP12 USP33 VDR VEZT VIM VPS53 VSNL1 VWA5A WDR11 WDR48 WFDC1 WIF1 WNT11 WNT5A WWOX XPO5 XRCC5 YAP1 YPEL3 ZBTB16 ZBTB4 ZBTB48 ZBTB7C ZDHHC2 ZFP36 ZFP82 ZHX2 ZIC1 ZMYND10 ZMYND11 ZNF382 ZNF668
